Paper: PMC5684442
Source: Rummagene, which extracts columns of genes from supplementary tables. Genes are given as human symbols even where the study used another organism, and not in the table's order.

Column: onc2017219a.nxml--Gene_symbol
Caption: surface proteins, particularly transport proteins with roles in metabolism and metabolic regulation of pH (**Table 1**)  Selected CAIX-BirA*FLAG high-confidence proximal associating proteins identified by BioID in MDA-MB-231 cellsSLC3A2SLC38A2SLC4A7SLC27A4ITGB1ITGA6ITGA2ITGA3ITGA5MMP14
Genes (10): ITGA2, ITGA3, ITGA5, ITGA6, ITGB1, MMP14, SLC27A4, SLC38A2, SLC3A2, SLC4A7
